Paper: PMC9357191 (part 6 of 28)
Source: Rummagene, which extracts columns of genes from supplementary tables. Genes are given as human symbols even where the study used another organism, and not in the table's order.

Column: cir-22-0040_supplementary_tables_s1-s7_suppst1-7.xlsx-Supplementary_Table_S3-Unnamed_38
Caption: Click here for additional data file
Genes (527): CNR2, ARHGEF25, C5orf46, GAB3, TEX13A, NCF2, LYN, CXCL11, PDE6D, FUT7, CREB3L1, PSMD5, CXXC5, ZNF135, IL18R1, HASPIN, VPS26B, NID1, GNG10, DRG2, PIK3C2A, PRR5, PIM1, CD248, MAP3K5, CSNK2A2, CD72, BDNF, ERICH3, FBXO21, RAPGEF2, ACTG1, XAF1, PHLDB2, LDHB, RAPGEF4, LGALS9, THUMPD2, GNAS, ASAP3, SLC41A2, BARD1, MCEE, LARS2, ELAVL2, USP2, POLRMT, ATP2A3, MBNL1, ID2, PRSS23, RASGRP3, AMPD3, KCTD5, ZEB1, CNOT8, BCL9, XPNPEP2, TPST1, UNC5CL, SPACA9, UQCRC2, COQ10A, PFKP, SURF4, LOX, AKAP7, ATP5F1B, HEG1, EIF3B, DDX47, DBI, BBOX1, RAP2A, TENT2, RPS4X, TNIP3, FAM167A, PLAAT4, SSBP2, BEX4, DNAH17, LCT, NIBAN1, ANAPC5, AURKA, DDX28, TNK2, PTGR1, B4GALT7, STAB1, KCNN4, CCDC51, SORD, SF3A3, ARFGAP2, TMEM71, GCSAM, SPACA6, PCCB, AP3M1, PPP1R37, CSF1, SIGLEC7, RDX, KCTD18, TNFRSF9, NRXN3, TXN, CFLAR, CHORDC1, BRIX1, LRRK2, PCLAF, CLIC5, TIPE2, NISCH, CDH17, SLC19A1, TLR7, MXD1, METTL3, ECE2, MTREX, PLSCR1, RAP1A, ADRB1, ACADL, RNPEP, RIN2, FRMD4A, ADAR, ACTB, ZNF652, ACOT4, SMPD1, YPEL5, RAPGEF1, ZFHX3, ENAH, ORAI3, TXNDC16, RIF1, GABPA, PAN2, PKM, GNS, HMG20A, IL12RB1, CNN2, CIAO3, NSUN6, DYNC1I2, CSAD, SUSD6, CENPN, YEATS4, SLC9B2, AGBL3, MICU3, CCDC22, RASSF8, SH2D2A, CUEDC2, PDLIM7, TASOR2, MASTL, SLC25A53, ARL4C, SOCS3, DDN, IFITM1, PDLIM1, FAR1, DIPK1A, CENPF, ANAPC13, ARL15, PDE4DIP, ZFR2, ZNF277, UTS2B, NEURL1B, GNGT2, NOMO1, WDR45B, HOPX, HEXIM1, ATF7, ASPH, NOTCH3, CCK, SLBP, CAST, GRPEL2, RPL9, ZBTB32, CLSPN, PIMREG, TAPBP, MED13L, FAM133A, SIX1, UST, ADAM19, TM9SF2, KLHL21, THOC1, CD5, TOX2, INSM1, LIM2, FOXH1, GGH, UBXN11, SOCS2, EFCAB14, ALAS1, AK3, RRM2, COX17, ZNF329, CASP4, PTRH2, SHCBP1, SCAND1, ZBTB34, AKAP11, CD320, PARP8, ATXN3L, PMAIP1, MNS1, MAN1A1, AHDC1, ANKRD12, HSD3B7, MED27, SLC44A1, ST8SIA1, THEMIS, CFH, SEC23B, CIITA, DDX60L, ASNSD1, OPALIN, RNASE4, CTSL, EIF4A3, TREM2, MCM9, OPLAH, FPR1, TSC22D3, HMGN3, LPAR6, HAVCR2, SON, FNBP4, CDK14, METTL9, POLA1, FAABTP, GAA, IL16, EIF2AK4, SPI1, POLG2, SNIP1, VPS41, PARP10, EXOSC7, G0S2, SPZ1, MRPS22, CEP85, RBMS2, OSER1, LGALS1, ADPGK, IFITM3, REG3A, ANP32A, CARNS1, TMT1A, METAP1, GLG1, G2E3, NUDT5, TAF15, IL4R, ACOT7, PLP2, CD82, POMP, KLRG1, TENT5C, SAMD9L, SSC5D, TMSB15A, JADE2, RPL29, ZC3H14, GSDMD, FHIP1B, UPP2, GNPDA1, NUS1, TRAFD1, MLH3, CTTNBP2, ZWINT, DCAF4, AGBL5, WEE1, RBM4B, FOS, KIFC3, TCEAL8, VHL, UBA3, KCNJ2, LPCAT4, SMNDC1, IFIT1, MRAS, SLC46A1, MFN2, TMED10, ATP5IF1, LPIN1, LSM3, AP2S1, ERICH6, ILK, DIP2A, CENPW, MINDY2, HMBOX1, HK2, TRIO, RBM26, AGAP1, UGT8, ELOVL6, RALGPS2, SP6, DPY19L1, HTATIP2, CHAD, GOLIM4, PURG, KPNB1, ZNF775, HDAC3, SORL1, RGS3, PIK3R2, AMBP, TENM4, TMBIM1, B3GNT2, PRKAB2, SLC9A9, H1-5, PPP4R1, RCBTB2, CCT3, TCF7, GSR, SRSF7, SPHK1, DCDC2B, SDCBP, MCUB, TRAK2, TPM2, SPIDR, EML6, CLK3, CD8B, ANAPC10, CCR7, SLC9A5, MRPS7, LMNB1, C4B, NFKBIZ, GTF3A, FNDC3A, INPP4B, F2R, PNMT, THOC7, MYC, DMPK, PPA1, TTYH2, THBS3, RNF111, BLK, AHCTF1, ATP1A2, NMI, DUSP4, SPN, PKD1, RBM17, ALDH1A2, TLE5, CSNK1G2, SGPP2, CD83, MOCS3, NCR1, SAFB, KCNC2, SKIC8, ARHGEF28, MEDAG, GRSF1, STRAP, PSMB8, RPS11, GLOD4, EIF4EBP2, C1orf122, WTAP, IL22, TMPRSS5, MRPL52, SMAD3, CCDC85A, TCTA, OPA3, ARHGAP5, BSDC1, CAND1, MID1IP1, BBS9, CCNE1, PAPSS1, SMC4, POGLUT2, CD247, TAF5, RPS16, MIB1, MEX3A, APP, FCF1, ECHDC3, RELL1, PNLIP, ABHD17A, PIP4P2, SEMA4C, GALNS, ERRFI1, RASA3, MPIG6B, CDKN3, GADD45B, CREBZF, IPO9, DZANK1, DDX60, MCM8, KLHL42, GALNT10, HSD11B1, DNAI1, PPP1CC, MVB12B, HERPUD1, PPP1R14B, SH3GL1, JPH2, CHN1, CAPN11, ZFAND4, EHD3, MITF, TIMP1, PTPRC, PCNA, NELFCD, RPIA, CIMIP1, AHSA1, ATCAY, ABCC4, FKBP2, ZNF683, CASP1, TUBA4A, SRP14, GBP4, SPRR2A, PGGT1B, UTRN, MPHOSPH9, PRDX3, MAFF, PYHIN1, SELENOW, ANGPTL7, UBE2N, NCKAP1L, MTFR1L, FGF13, TRMT112, GATA1, AP5Z1, ERCC4, QRFP, IWS1, CCAR2, UTP25, NECAP1, PACC1, MRPL43, PDS5B, KIF15, DNAJC3, USP42

Column: cir-22-0040_supplementary_tables_s1-s7_suppst1-7.xlsx-Supplementary_Table_S3-Unnamed_39
Caption: Click here for additional data file
Genes (533): TRAK1, TMEM131, PCED1A, ITM2B, HNRNPU, OVGP1, TWF2, SERPINA10, MALT1, LRMDA, LIPT1, TERF1, GSTO1, STAT5A, H2AZ2, CISD3, ENTPD1, ATG5, RPS19, CCR2, VAT1, TES, RPL17, DUSP4, ERCC2, C7orf57, MXD4, TFRC, RANBP9, FRAT2, TLR1, PHF13, SLC71A2, PTPN22, SLAMF8, GBP2, PTGS2, PRKCE, MARCKSL1, RAB33B, COL6A2, DTX3L, JPT1, CEP68, IFI30, KCNIP2, ATR, PLA2G4A, TNF, KCNN4, AKAP1, ASB1, TBX21, DDX20, VWA8, IL32, ULK1, SH2B3, UMODL1, DOCK9, UCP1, OAS2, ARHGAP4, ULK2, IL10RA, TMEM217, CTNNAL1, CD86, ATF4, TBXAS1, LRRC20, SUOX, MRPL16, LBR, NT5E, PXDC1, SLC37A4, C1orf52, H2AC25, DUSP11, CMC1, MCEE, POGK, DNAJB9, NCKAP1L, CSRP2, FKBP7, BACE2, OSBPL8, CNOT3, MYADM, NAGA, HTR1B, ZDHHC16, SCML4, RILPL2, RGS3, DNM1L, DTD2, RGS10, CADM4, DPY30, NCEH1, STEAP3, MNS1, RGP1, SLC4A11, CLCN4, BRIP1, LAMC1, PLCD1, NUBP1, MED19, TXK, CA5B, PTPN1, RPS24, GOSR2, CDC23, SGCB, OSBPL1A, DECR2, LUC7L, LEF1, CCL3, TARP, SNTB2, TRAT1, PSMB10, MAFB, CWC22, PELI1, FPR3, SHC1, PLCB2, NABP1, SLC27A2, HES4, TSPAN31, RAB17, CD200, VPS28, GALK1, CFL1, LPCAT1, H2AX, DTL, CXCR3, ELL2, CHADL, TCF7, ZNF276, RPS8, NRP2, ELAVL2, MTHFR, ATP6V1C2, IER2, AVL9, DTNBP1, INPP4B, PIH1D1, GNGT1, MYCN, FECH, PERP, CNKSR1, VCPKMT, AURKA, KLK8, IFIT3, ASPRV1, MACIR, ICOS, RASGEF1B, MAGI1, RPS4X, HAPSTR1, SEC63, DUSP28, EMP3, SCRN1, TMEM236, ATXN1, TRA2B, ERN1, MYBL1, MCM3, AJAP1, ITGAE, PCMTD1, PAPSS1, NDC80, CD40, IFI35, SRM, EIF2B4, PMPCA, RALGAPA2, ME3, ALG10, NGFR, ADAMTS1, CD37, CIAO1, EDAR, MKRN1, PRMT2, WFDC5, HSD3B7, STMN1, CCM2L, ASB13, PCYT2, TJP2, CXCL8, DSP, MRPS22, SIVA1, OTULIN, TKTL1, WEE1, SHC4, PATJ, EOMES, PPP1R21, C19orf12, TSPAN7, LRRN1, GTSE1, NCOA1, TLE6, FAM229B, LRRC2, STK10, FBXO34, ETS1, KBTBD8, GZMK, CXCL10, ZNF217, KLF10, MMP23B, CX3CR1, AP5M1, RNF4, FCER1G, ID3, MYC, GMPPA, PLS3, UBQLN1, U2AF1, IFITM1, SPAG7, PDLIM7, GZMB, MIF, CCDC34, GPBP1, RAN, XPNPEP1, IQSEC1, PROX1, UBE2L6, TMEM140, BBOX1, GLO1, SCN3A, MT2A, RPE, ZMIZ1, GPRC5C, ZNF212, LRRN4, HAVCR2, SMO, PRADC1, PIM1, ECI2, PNRC1, MLEC, CLIC4, ST6GAL1, DPEP3, HERC2, SIPA1, GABBR1, NFIX, CCDC28B, HEXA, CD72, CDCA2, ASPSCR1, CYP17A1, LILRA1, PAK1, B3GNT9, IL1R2, TANC1, FASLG, KLHL11, ELAVL4, MCEMP1, HMOX2, TPCN2, ROM1, ITGA1, KIF24, UTP23, TXNDC5, DKK3, PRF1, DUSP26, PPL, AHR, ANGPT2, KRT72, CTLA4, HLA-DOB, BUB1B, ZNF692, MRTO4, NDUFA8, ANKLE2, GSPT1, PLEKHG7, ABHD8, CD70, OPLAH, CIAPIN1, NCAPG2, UTP6, SENP6, CLDN4, OGT, LIMD1, HAX1, BBS1, GIT2, ABCB1, P2RY11, USH1G, NEDD4L, BIRC3, HOMER1, SERPINB9, DPP3, CRK, CALCOCO1, NLRP4, SAV1, TEKT3, SHOC2, PCTP, ACOXL, MRPL41, SUB1, CRAMP1, ACVR1, CBX7, CD44, TCN2, TRAFD1, NRP1, CFP, MRPL23, SYCE2, HLX, CDCA3, ACP5, BZW2, CCR1, PTPRZ1, SNRNP25, TNFSF14, TIAM1, CENPU, CLEC2B, RBMS1, SLC7A11, GPR65, FURIN, HASPIN, ADPGK, UBASH3B, GRAP, ACE, SOD2, USP43, TAOK1, ITCH, OSBPL5, TXNDC15, GLMP, C1orf115, POLG2, BCAP31, RCN1, NSG2, PIP5K1A, RNF145, KRTCAP2, FAXC, CCL4, SLC60A2, RAI14, OCEL1, TRMT5, CYP11A1, MXD1, ABLIM1, LIMA1, PCDH7, PTBP1, FRMD8, USP18, RGS2, E2F2, GPNMB, HK1, PLEKHF1, RIOX1, SASH3, GIMAP8, DIP2C, SLC44A1, WDR3, RFC4, MDFIC, SDF4, LAIR2, FEM1C, SLC35B1, TXNL4A, CCN1, BNC2, CAPN3, TTC39B, SH2D1B, SESN1, ZNF652, BIRC5, CD58, KCNQ5, PGGHG, EIF4H, ACTR1B, ABHD3, MRPS18A, ADK, PEA15, PCBD2, AP3M1, NSMCE3, TIGIT, RIDA, ERICH1, MRFAP1L1, NCCRP1, RSPH10B2, PDE4C, RHCG, RPL9, CLPS, GLRX, XPOT, JMJD1C, CCNF, AKT1, GNA15, SIRPA, RNASEH1, NAA30, SELL, CCNB2, USP29, CASP14, TTK, NFKBIZ, SACK1F, METTL3, ARRB1, RPGRIP1, GTPBP4, RIPOR2, AKR1D1, SLC9D1, ANKRD31, BUD23, DNM1, SP1, COCH, DDIT4, SLFNL1, CLDN10, ISCA2, GFER, CYTH3, HAUS3, SHMT2, FRY, LOC728392, TRIM24, RBMX2, ZBTB44, CIBAR1, ADA, CBR3, CDCA7L, CD38, PIKFYVE, TENT5A, LYPD6B, SFMBT2, ITGB3, GBP6, KIFAP3, HOPX, NT5DC1, MYB, IRF2BP2, FBLN5, KRT15, SCRIB, CTNNB1, PML, CCDC47, MED23, KIF5C, ARHGEF28, RGL2, SREBF2

Column: cir-22-0040_supplementary_tables_s1-s7_suppst1-7.xlsx-Supplementary_Table_S3-Unnamed_40
Caption: Click here for additional data file
Genes (528): RARS1, IGFLR1, TBC1D4, PSMA5, CCL2, PDE4B, RFC5, TANC2, PTGDR2, GPC1, SLC12A5, VCPKMT, CCR9, CENPL, IGFBPL1, SETD7, SMIM3, FAM120B, DGUOK, SI, GSTM4, RGS3, SCARB1, UTP11, PTPN7, DNAJC7, P3H4, AQP1, TRAPPC8, KCNAB2, NAA10, SDR39U1, LGMN, LIX1L, CHKB, UQCC2, HBS1L, SACM1L, CD68, AUP1, FAS, ALPL, LYAR, PDCD1, TSPAN18, NFYC, DDX4, ARL6, AQR, IL12B, PJA1, GNAI1, CEBPA, CLEC11A, STK26, MYLIP, INSC, TCEA2, UBE2R2, BET1, CITED2, PCDHGA8, SLC22A17, PRKACA, C12orf75, GRAMD2B, SLCO3A1, CAMK2B, LATS1, SLC12A7, ALDOB, ZNF436, DUSP8, CCAR1, GABARAPL2, SH3KBP1, DUSP23, KLRC1, MPC2, MYL6, PTGES2, NETO2, CRTAM, BCAP29, CD47, SNED1, RAB33B, PLAC8, C1orf54, CARHSP1, FKBP5, INAFM1, ITGB1, TECR, GCGR, PRAF2, PARP9, SRSF5, BBS1, DUSP5, RAB14, RPGR, PCMTD1, GPR171, REEP6, CTNS, KPNA2, PPEF2, TEX101, TMEM97, CLPTM1, PLK2, COX17, MRPL4, ZSCAN23, CALM3, RCAN1, BNIP3, ATP10D, RFXAP, SULT1B1, HTRA4, KANK1, CRELD1, EVA1B, SDHC, SAMHD1, SFT2D2, NRK, AKR1B15, PRKCB, TDRP, NINJ2, RNF187, STMN1, NMNAT2, STX6, E2F8, RPAP2, CBX7, LAG3, PTPN1, KDELR2, ALDH18A1, ZBTB2, HTR1B, MAP3K15, CCDC6, C5orf47, XPNPEP2, SPOCK2, ARHGEF4, FAM78A, ATXN1, ST3GAL1, CNTN4, DTL, ATP2B1, ARID5A, KLF3, PAFAH1B3, PNPLA7, TES, LANCL1, F2R, GPR12, CARM1, DRC1, SLC44A1, RGCC, SLC29A1, HSP90B1, TMEM272, NR2F6, CRIP1, CHCHD7, GPR15, NDUFAF7, BASP1, FBXL14, GGT5, LAMP2, MRPL28, CLEC4D, HELQ, EDEM1, THADA, SNRK, DEPTOR, ADAM17, CLMN, RAD51B, TCF20, ERRFI1, COX8A, PRNP, LBP, CEP83, NDUFA9, CD37, NDUFB3, TATDN2, ANP32E, ZFP36, DCUN1D4, MT-ND1, PDZK1IP1, RIPK4, VKORC1, SMOX, TMLHE, MMP9, GPR157, IL6ST, NUDT4, SLC25A22, CEP95, IRF2BP1, ARK2C, HTR1A, SLFN12L, GBP2, ENAH, BLNK, TEAD1, PNP, UPK3B, MCF2L, ACOT11, IL6R, RPL18A, TMEM63A, MAP1LC3A, POLD1, CHPT1, TBCA, HIC1, TRIM46, LINGO2, UBE2W, AP2A2, CACNA2D1, ITPR1, PFKM, GKAP1, ADAMTS6, BCS1L, PCYOX1, SERPINE2, DPY30, CLIC3, CHMP5, EPB41L2, CREM, CHUK, TFDP2, CRADD, ZC3H12A, PSME2, TLR3, FDFT1, ARMH1, SBNO2, LPXN, GBGT1, DLGAP5, PMPCA, APOD, HHAT, WIPF1, ITPR3, HOXA3, FAM43A, PSMG1, CPSF1, CNGA1, SLC41A2, TROAP, PRICKLE3, PCLAF, ADNP2, ANAPC11, GPX3, MGAT2, PPA1, RRS1, ARSK, TMEM120B, ZC3H12D, ZNF185, GGH, CEP152, BICDL1, CHCHD10, NPR1, SERINC4, ARHGAP9, RASL11B, CDKN3, CTSH, SUMF2, SLC2A6, TRAPPC5, MRPL16, PLEKHF1, GCLC, PRKCD, TUSC2, IER3, MYO18A, SEMA4A, SGO1, SYNPR, RECQL, APOOL, PENK, PSMA2, GUCA1B, AGXT, ZFP36L2, IVD, CRLF3, ASNS, SEMA4B, STAU2, ANKH, APCS, ITGB2, BACH1, MSH3, RPS23, FAM162A, SCLY, PLXDC1, PRSS23, TSHZ3, GALNT10, VSTM4, F3, GPNMB, FADS1, CDC20, S100A10, EPDR1, YES1, DENND1B, TDRD7, SHISA5, RNF113A, APRT, ZNF597, CTBS, SCAMP3, GFM1, PUM1, APOL2, STK17A, MYL1, TMEM87B, DCLRE1C, DUSP4, CD274, ATG3, PDIA2, FCRLB, CDC6, DTNBP1, MYG1, MAN2B1, UNKL, SYK, REG3A, ZNHIT1, H1-0, RSPO4, PHC3, APPBP2, CREG1, GLUL, SNF8, ZBTB7B, RBFOX1, GIPC2, DUSP2, GPR50, TFPI, NUSAP1, ADORA2A, CALB2, ZNF22, TIGIT, AKR1B10, UBE4A, SOCS3, TMED10, C1orf53, CD1C, CCR10, SNRPA1, NEDD4, GDPD1, PAK6, DNAAF10, TOX, TRIP12, DHRS7, CYB5A, RNF141, UTP23, CXCL1, NAGA, ZFPL1, TNS2, RBM6, RNF44, RNASE3, TWF2, BSN, RMC1, GTSF1L, PRKACB, RNF128, PABPC1L, GMPS, PPIC, DNAJC9, IL1RN, AP1S1, SSBP1, CEP192, TNFAIP6, TRAM1, JAZF1, CACNG8, BMP7, ZNF385A, SET, PGM5, NANS, PCSK5, NLGN1, WDR11, NBN, SIPA1, TJP3, SKAP2, PECAM1, HBQ1, ACSS1, RNF14, SLC16A5, RDH14, ZNF251, VASP, BRCA1, UBTD1, HSPA1B, PLXNA3, DNPH1, USP21, SPRING1, PAWR, ZDHHC3, MAN1A1, CFTR, IRF8, THOC7, CAPN10, TMEM31, NR4A3, SERPINF1, IFITM2, GARIN3, ASB10, DUSP11, CDK1, RNF213, RIOX2, BCAR3, ZNF467, SYNGR2, CXCL10, C1orf122, SMARCA4, SECTM1, ANGPTL1, SMAD5, AGK, NEDD4L, SBSN, IVNS1ABP, NOSIP, ID3, IRF1, EML4, GOLGA7, KCNJ10, EIF2B5, EMC3, LETMD1, MAK16, TYK2, CIT, SCIN, RHEBL1, SYNC, ANAPC5, MCTP2, TWSG1, CNOT8, ADGRA2, OCM2, CLSPN, TXNL4A, PWP1, ACTN1, TMEM52, MRPL22, GRM4, RCC1, EXTL2, PEA15, NUP107, SLC35D1, GSTA4, TAF5, FLOT1, SDC4

Column: cir-22-0040_supplementary_tables_s1-s7_suppst1-7.xlsx-Supplementary_Table_S3-Unnamed_41
Caption: Click here for additional data file
Genes (521): AKT3, KIF2C, BTG3, PARPBP, RNF167, VPS54, IFIT5, LGALS3, NHEJ1, YES1, ZBTB17, AGPAT4, AHR, MAPRE2, PEPD, DCUN1D1, PSMD11, CCDC180, STX4, TREML2, ZNF281, EVI2B, CD302, MDGA1, HMGN5, DCDC2, TARDBP, PITPNB, THEM4, JUN, ADAMTS6, U2AF1, EIF3K, WDR20, IL10RA, TACC2, CD82, C1orf52, MACF1, RPA2, ANKRD13D, ARL4D, STX8, CARMIL1, CFAP221, SESTD1, ENDOD1, NPC1, EMC6, ARHGAP21, MPLKIP, OTULINL, CCN2, REPS1, CTSV, NUDT12, TMEM44, PYCR2, KIAA0319L, LBH, TSPAN9, KRT19, PANX1, EBP, ADARB1, SLC29A3, GPT, NKAIN3, GRB2, CNR2, ADGRD1, COL6A2, PLAG1, PDCD1, RNF125, TMEM123, GFI1, EMP3, REXO2, TMEM223, TAOK3, IRGQ, CAMK2B, NDRG1, SMDT1, ATXN1, TNRC6C, ENTPD6, GCLC, PLA2G5, FBXO30, SERPINB9, MORF4L2, SLC1A3, SYT10, RAE1, TRIM5, SGK1, HSPD1, TOR1A, ADORA3, MUC1, RAP2B, HELZ, IKZF3, HSPA14, ABHD8, PRDM1, EIF5, LMLN, DNAJB14, CREB3, RABGGTA, CLEC1B, MAP3K10, HMGB2, HDGF, PNPO, ARL4C, CABYR, GIMAP5, TGFBR3, ZNF35, ZFYVE16, ZNF541, ZSCAN29, UQCRB, GOLM2, MOB4, CNOT2, RNPEPL1, MBD2, SLC26A2, SIRT3, MEGF9, SLC71A1, ATP5IF1, GRAP2, CYTH1, CDCA5, NCAPD2, NAGA, ZDHHC2, DGCR6, QPCT, PSMG4, PRRC2B, IFT22, FCSK, NDFIP1, SELPLG, GSTO1, SLC4A1, COX8A, RREB1, PTP4A2, CCL5, HSPH1, DNAH8, CTSB, WWP2, MAP4K4, CCNA2, TNS1, SLAIN2, RASA3, ADD3, SLC27A4, ABTB2, STK32B, RIC3, GATA3, WWP1, EIF3G, CSF3, AGRN, HASPIN, GABARAPL1, TGFBI, IFFO2, CPSF6, HSBP1, CDYL2, PRELID2, LARP4B, LGALSL, ASB2, ULK4, BTF3L4, CLTB, WDR74, NR1D2, ITSN2, CYSTM1, RACGAP1, RNF130, IRF9, IL6R, CFLAR, KLF7, FEZF1, CHL1, KLF9, SPAG5, REV3L, LITAF, PTPN9, GAS2L1, GRM5, REST, ATP8A1, AFM, DUT, TBC1D10A, CANX, TOMM70, RGSL1, GNL2, AK2, VMA21, LAG3, ARIH2, RBMS2, SMUG1, MIS18BP1, ARL5A, DAPK1, CLTA, AFG2B, PRKCD, SRSF7, IL4, FASLG, EEIG1, TMPRSS3, GRK6, DBF4, EFHD2, RCAN1, DEK, IL2RG, RASAL2, GZMA, MAP4K2, HELZ2, ATP1B1, GABRR2, SDHB, BPIFA2, HSPA8, FEM1B, LAT2, AXIN1, EEFSEC, IDUA, RPL14, SLC35A5, KLHL6, MYADM, KIF18A, ASAP1, SLC41A2, TEX9, TBC1D17, MAP3K8, TMEM45A, CD27, PDZK1IP1, CD52, PIEZO1, BCL11A, IFI44, INSIG1, ATP2A2, FRMD6, SELENOK, CADPS2, HTR5A, S100G, GATD3, CXCR3, FCGR2B, CD74, OLFM1, SRGN, YIF1B, WIPF1, BSG, ENOX2, RFX7, ERCC2, STING1, RPS6KA2, ANAPC15, CACNG4, MRTO4, HOXB13, SEC14L2, TPRG1, POMC, PPP1R11, FBLN1, MAGIX, ADGRB2, PAOX, DRD5, NACA, PLA2G2C, MLXIP, STMN1, HMGB3, STAT1, ABHD17A, FDPS, TXNIP, STX6, KIF18B, CLCN6, MRAP2, CCS, CHML, SRSF3, HSPBAP1, SGO1, ACYP1, FICD, PTPDC1, SPRED3, SOAT2, TYMP, PKP4, TSC22D3, MEIS3, GPR18, IL21R, GLRX, UNC119, NRP1, FKBP2, TRAF5, ABCD2, HLA-DMA, PON3, ATP6V0B, OGFOD3, CD93, LRRC39, EXOC1, ARL15, BLK, USP43, ZYX, PDK1, TRIM66, BKGD, ATP6V1D, CD200, FARP2, ITGAE, CYTH4, DENND5B, TRAK2, ABHD6, CLDN10, EMP1, NDUFAF4, ADRA2C, CORO1B, IL15, PRKD1, UBE2D1, RBL1, MACROD1, ADCK1, SUOX, RUNX3, CXCL10, S1PR5, RBM43, ZMAT2, STK26, RTTN, EHD4, HLA-DRA, MRTFA, TET1, PIGH, ANXA1, SLC2A3, PLEK, WBP1, NIBAN1, LGMN, CD2AP, CERK, TFRC, HSD17B11, TOX4, CCRL2, PLEKHA5, NSDHL, PRPSAP1, TTC31, DNAJC1, LGALS1, ADSS2, TRAPPC4, MZB1, NDUFV3, CYB5B, PLEKHH3, NDUFS3, TRAF1, LMO4, RMND1, HAS1, IL2RA, SLC17A9, HSPA1A, SOX7, IDH3B, LAMC1, MVD, NUP93, LDLRAP1, RAB20, ZNF135, ABI2, SARAF, WNK4, FAM162A, LRP10, LYN, KIF23, LRCH4, GNPDA1, PLD1, ERBB3, EHBP1L1, TTC17, CHMP1B, ELL2, UPK2, TFDP1, APBA3, ADAMTS16, VWA1, ARID5A, DNTTIP1, SPATA31C2, MAP4, TGFA, FARSA, FOS, CST7, RIMS3, C1QTNF12, ITGB2, MTOR, RPS16, CTSH, PRRG4, LY86, S100A14, PIGF, CHSY1, BCAR3, HABP2, SSBP2, DCLRE1C, TRAPPC6A, SYNGR2, GARIN2, SEMA4F, NSMF, RRP1B, PCGF5, TTC6, ST3GAL1, POU6F1, UTP23, ZNF207, RCN3, ZNF705G, ATIC, PRXL2A, POU1F1, NQO1, B4GALNT1, ASPM, UBE3C, COPS2, ZMYND12, TUBB2B, XBP1, CCNB1, CREM, HAGHL, CTSS, CP, LRRC74A, UBXN11, SCP2, MRPS34, CROT, TSPAN31, TOP3B, VCAN, CHRM1, VSX2, SLC39A10, VIRMA, SEC24D, MTHFD1, SND1, CEP350, RAB21, AGBL3, DUSP14, POLR3K, RAB3IL1

Column: cir-22-0040_supplementary_tables_s1-s7_suppst1-7.xlsx-Supplementary_Table_S3-Unnamed_42
Caption: Click here for additional data file
Genes (528): MRPL15, ST6GALNAC4, FTH1, GTSE1, ME1, DYNC2I2, ZMYM5, ARHGEF1, JMJD6, UPP1, TSPAN3, ZDHHC23, BRD8, EMP1, MBTPS1, LHCGR, SEC23IP, ZFYVE28, PLXDC2, MT-ND4, SAPCD2, C1QTNF1, RPS9, LY96, CTSH, RUFY3, SLC25A53, RPLP0, ELANE, ZCCHC3, PLD1, ZNF649, ZBTB42, CORO1B, EMILIN2, SIT1, GHR, NFKB2, IL1R2, CLEC6A, USP6NL, PKP2, TLE3, UTP18, COX17, GABARAPL1, KCMF1, TMEM109, SMIM14, POLE, BUB3, SERPINA12, AMPD3, FSD2, ACP4, DNAJC7, CEP250, CRTAC1, GALNT16, ING4, TPST1, ANXA2, PTPRCAP, KCNJ8, APOC4, CD4, ACTRT3, S100A1, LANCL3, WNT10A, ATOX1, TNS1, DECR1, CHN1, KCTD18, BCL2A1, RAD51AP1, SRP68, PHC1, ARMC7, PRKCQ, DENND2B, BNIP2, GCNT1, CAMK4, BEGAIN, RPSA, FAU, TCF7, FGD6, ACOT9, MAF, RRP7A, MCEE, GGA2, TBC1D22B, CFAP47, AKIP1, TMEM132B, FCGR2B, PRKCB, SUGCT, DLGAP4, NGB, TRAPPC12, SAMHD1, LSM1, LSM4, ROPN1L, HLA-E, SLC45A3, GPR183, RIPOR2, PSPH, HOXA1, BDNF, SSH2, STAT3, BPHL, BCL2L14, ATP5PF, CDC6, LIN7B, DNA2, REV3L, CYP2B6, PCDHB5, ACTN1, RNFT2, BKGD, FZD2, NRP1, GRB7, NDRG3, AAMDC, APMAP, SLC23A2, VPS13A, ST3GAL5, RAPGEF1, ACE2, RCSD1, ELL, CXCL16, ASF1B, SNED1, ERI2, USP34, SOFU1, HS3ST3B1, CYTH3, IGSF9B, IMPG1, IRF1, OGDH, PLEKHB2, BCLAF1, TPD52L2, ALAS1, EEIG1, SCARB1, PNLIPRP2, LRP8, NAGLU, MCPH1, GRINA, NLK, TTC17, SPP1, CYP17A1, PTGDR, NUPR1, PTGES, ABCG5, ITK, CIC, TTL, SLC25A25, NSG2, MEF2D, PARK7, AHNAK, STAT1, BMP7, NOTCH1, CSNK2A2, JUNB, PPIL4, TTC28, NQO1, SLC16A6, KLRC1, ZNF18, VWA8, LGALS1, DCST1, RAD54L, RPL24, BMPR1A, EPOR, KRAS, HPS3, DRAM1, SLC30A4, RAB11FIP4, IKBIP, NUDT4, SF3B6, MTPAP, MRPL36, TMBIM1, PRNP, DFFB, SAMD9L, ZNF16, DDB2, GPN2, ARSB, ACSS2, AHCY, CD244, RBM41, DTNBP1, BIRC5, SNTB1, DHRS9, ST7, SDK2, NSMCE1, CRABP2, PCBP3, C12orf43, SLC3A2, ACTL6A, H6PD, CAVIN2, CSRNP1, CHIT1, TST, TPCN1, SSH3, HOMER1, KNSTRN, ABLIM1, IFNB1, LGI2, DOCK5, CASP2, RNF146, ZFP91, LYAR, SLC25A13, STX16, ACOT7, NEBL, PDE1B, PITHD1, NDST3, DUSP1, CRYGD, ELOVL5, SLC25A45, AP1G2, ZFAND2A, AP1S1, CDK7, PSMD13, RUBCN, TCN2, COCH, EEF1G, TOR1B, CMBL, MED24, BAMBI, MAVS, PARP8, NAPSA, PIP4K2A, MRPL12, RINT1, KLRD1, TLE4, GGH, CDCA3, CXCL14, GSPT2, CKAP5, ARAP2, GCLM, AMER3, CTSC, NFAT5, TMEM71, ABCA1, HDAC10, PCDH7, TCP11L2, PIGY, ERCC5, TTC32, SATB1, ZFP36, OAT, PLCG2, ENTREP3, OAS3, VCL, PEG3, HLA-DRA, VMP1, ALAS2, ZNF217, TAP1, DSC1, TNFAIP8, CPNE6, CCT5, CXXC5, UBE2I, FHIP1A, AZIN1, PRSS50, RETREG2, SCNM1, NFKBIZ, SHISA5, SETD4, CD96, HILPDA, PLSCR1, MRPS22, SEMA3G, SELENOP, IL1RN, CHTF18, ARHGAP30, BLMH, TOR1AIP2, UCHL3, MRPL41, ITGA4, RBP1, ZNF444, RAP2A, NISCH, PLEK, GNAQ, MRPL40, KDM6B, NT5E, PBXIP1, B4GALT5, PCBP1, RPL19, CALM2, PLOD2, POGZ, UGCG, IL18BP, CALCOCO2, SERF2, PCM1, CD47, TP53, PARD6A, NDUFAF3, MARCKS, APLN, KIF13B, LAMP1, ALDH1A1, TNNT3, FOXP1, URI1, TRIM25, SYT5, BCKDK, TNF, SLC11A2, EIF2D, MRPL34, LIG3, CCT6A, SREK1IP1, HNRNPA0, ANKRD35, SNX20, DVL1, TPT1, UFC1, PALS1, ADRB2, MYCBP, SKIC8, TAMM41, TRIM37, SH2D2A, ISLR, BTF3L4, S100A4, MTCH1, ACOT2, ABI3, NUP153, RGS16, CDKN2B, GALNT10, HOMER3, ENPP2, KLHL15, BHLHE40, CA2, LYN, ZFP2, SH3PXD2A, GUCY1B1, DRICH1, SLC9A6, PHACTR2, ALDOA, IL18RAP, CTNNAL1, KDM2B, ABHD18, ZFR, PPIG, ADH5, TRIM68, LAG3, KCNN4, ISG20, UTP20, DDX60, STOM, SEC23A, GCM1, ORAI2, RAI2, ATP6V1G1, MED13L, NDFIP2, PGGT1B, FCGR2A, PROC, HMGXB4, TFPI2, SCAMP3, MFSD1, EID2, DLL4, SLAMF9, N4BP2, CALML4, PDIA4, PLPP2, HMOX2, DHX40, PRPSAP1, IGBP1, PRKACB, FLNA, HAS1, CXCR1, FBXO32, SERPINB2, AK7, SLC4A5, NAA38, PSMF1, SELPLG, FYN, NCALD, RBM12, COXFA4, TMEM123, DNAJB9, NPY, HELZ2, SP140, CLK1, SYNE1, FBXO28, RCVRN, ARHGDIA, CXCR3, CPNE3, DNMT3B, MAP1LC3A, CD200, VHL, NUP107, UBN1, EIF3E, DUSP22, DGCR2, FASLG, SEC14L2, RALGAPA1, SELE, GCA, FBXL8, RAB20, SIPA1L3, MCOLN3, MX2, AKAP7, NR1D2, VPS37B, AQP9, PEX11A, GYS1, CST8, SUMF1, TMEM183A, SERPINB1, GNPAT, GAD1, COX5A, MYDGF, LRIG1, SLC29A1, QSOX1, TADA2A, GLCE, ATP5F1B, LILRB3, BTBD6

Column: cir-22-0040_supplementary_tables_s1-s7_suppst1-7.xlsx-Supplementary_Table_S3-Unnamed_43
Caption: Click here for additional data file
Genes (523): RPL17, TALDO1, ATG3, S100A6, YBX3, CCL3, RFLNB, SAA1, RPS6KA1, GZMA, MEX3B, UBE2F, KANSL3, DICER1, DCTPP1, DKC1, ITPKC, SNAPC5, A2M, UTP25, CCNL2, SNED1, EIF4G1, EPS8, PPM1L, TMC6, TMEM63C, VAT1, DOCK5, ACSL1, F3, CD84, ASNSD1, TBX6, MYOZ1, SNX27, ACTG1, UBE3A, RBMS1, OSBPL1A, OMP, CXCR6, NFE2L2, VCF1, MED18, SH2B3, LMNA, MYBBP1A, DMPK, KRIT1, CCNJL, IFNA6, SAMD3, MPC2, EFHC2, XCL1, SLF2, HDAC5, RAG1, PHTF2, MAB21L3, PJA2, PLXND1, CCDC71, FCGR2B, TRD, COPS2, KIF11, TTC3, CPSF2, PTPN22, SERPINE1, ZNF777, CXCL1, HERC5, LRRC32, PPP1R15B, SDHC, CSNK1G1, MASTL, VSTM5, NUPR1, AKAP7, S1PR4, ATP2B3, RNF38, CD160, GABRR2, PRRT3, TAFA3, NCAPG2, LILRB4, NCOA6, EPHA5, PBLD, BSPRY, ADGRL1, UROS, TCF12, TMEM184B, TGM2, PHF23, BASP1, OXTR, PSMD12, ANLN, HMGA2, PBX3, UBTF, PRLR, AIF1, TUBA1A, RGS1, BANF1, TMUB1, BCKDHA, ZFP37, ISOC1, HSD11B1, THRB, SNX20, F2R, CSNK2B, NME1, SUV39H1, LRRC7, ALYREF, CKLF, DTD1, GSTK1, GULP1, DAP, PCLAF, TNFRSF18, SMG5, ZNF750, DCPS, XCR1, NSDHL, CDK5RAP2, CAMK4, TMEM176A, DHX58, SMIM13, DECR1, CASP7, PHACTR2, CLCN3, NRG1, TSPAN32, CDIPT, UQCRC2, NDFIP2, FIGNL1, HERPUD1, C12orf75, STAT3, CD200R1L, MRPL51, PAN2, EIF3D, HSD17B4, QPCT, P2RX4, RPS15A, TNIK, CTDNEP1, MAD2L1, CMTM7, NUP205, MOB1B, EBNA1BP2, CRIM1, VIPR1, TUFM, COL10A1, MRPL19, NOCT, F8A1, BRK1, TFPT, SERPINB9, GNGT1, METTL1, USP11, GPR160, KLRK1, EIF4G2, ETFB, S100A9, KRTAP9-4, TTC7A, SNRK, AHR, GOSR2, BMS1, CARMIL1, SLC6A13, MIF, ATP6V1F, TEX30, RPL39L, TNFSF13, ACYP2, ZYX, TKFC, SLC31A2, RAC3, DTX4, TIMM23, GALNT2, RHOF, BTLA, NEIL3, RNF19A, DDHD2, HSD3B1, GLP1R, LEPROTL1, SLC7A5, MT2A, ARV1, DDIT4, HMX2, APOBEC3B, IL4I1, ZSCAN12, GORASP1, CDK1, SERINC3, SGK1, IVNS1ABP, EEPD1, ISG15, SPA17, APOBR, CDKN2D, ZPBP, NLE1, SPHK1, EMC4, WARS2, MOV10, MVP, DERL2, TBC1D9B, TNFAIP8, SYNE2, HLA-DOA, CKAP2, STAB2, TAMM41, MKI67, C1QL3, TRAF3, SLFN12L, SPC24, ARF6, CSK, POPDC1, PREB, TDRKH, ZFYVE1, BBS12, SUSD6, PI4K2B, IRAG2, ANAPC5, SGSM3, IGF1R, RSRC2, TBC1D10B, XBP1, PMVK, TANGO6, HSPB1, FAM117A, PLK1, NOP53, AQP10, DHX35, XIRP1, TSPO, LRRC3, TUBB, RALB, PSMD2, TXN, EXOC6B, GART, COL1A1, COTL1, OSBPL2, CHRNB1, NARS1, NCBP2, RGS9BP, TGFBI, TSPAN4, FBXL17, LY86, GEM, NPY1R, CLASP1, SYNPO, ABCA1, KIF23, G0S2, NCMAP, TRMU, BCOR, MID1IP1, H1-6, BCL2A1, KCNN4, TIFA, RCAN3, STIL, C16orf78, MED25, MYO1F, TES, OSBPL3, POLR3E, EFHC1, GRIN2B, SIKE1, SESN2, ADRA2A, CCDC126, GPER1, RPS3, IL6R, SOX13, CDC42SE1, IKBKE, PIP5K1A, TOP2A, PSMD9, PDE4C, CXCL11, DDX5, SCEL, CTSD, RAPGEF4, MLX, RNPEPL1, RAB27A, ALCAM, GADD45GIP1, EEF2K, AP3M2, TCP11, HERPUD2, TMEM140, SOCS1, HLA-DRA, AGA, SMYD1, ZDHHC3, ANXA5, CDC16, TMEM183A, IFITM3, ACOT7, TIPE2, LST1, PRDX2, CD44, TCEAL9, EXOC7, HTR1E, TRPA1, POLG, RPS14, SPRY2, HMBS, PRMT2, PTGIR, TRPC1, RPL36A, BHLHE40, CD8A, SENP3, REEP5, HOPX, BEND4, SFXN3, CRTAM, CDCA3, GBP7, LMBRD1, PSMD8, ENTR1, BLOC1S5, SLC25A13, RYR1, FERMT2, KCNQ1, CCDC9B, KLF1, AIP, HEXA, CDC42EP2, PAXX, TSPAN5, ZFX, KLRC4, ZHX1, STK17A, TARP, PDCD2, PLAG1, CYSTM1, RGCC, BIRC5, RAB3A, UBE2M, SLC49A4, RPS7, SEC11C, PRUNE1, MAP3K2, PDE8A, TNFAIP3, TSPYL1, MARVELD3, SOWAHB, ADH5, CERK, ENAH, FAM111A, ZCCHC18, NECAP1, PSMD10, PTPN2, GTF2H3, NFIL3, SUSD1, RPL4, TRMT13, METTL9, PSIP1, ADAMTS12, CAPSL, IL18, ITM2C, DNMBP, KCNQ5, RASGRP1, MTSS1, ACP2, PIEZO1, MYCBPAP, RAD54L2, SLC2A1, TNFSF9, TRAP1, MICAL1, SELL, CHCHD10, KLRD1, TMEM167A, SLC43A3, MBTPS1, MRTO4, SCML4, CFLAR, EVL, SDCBP, ZBTB20, SDF2, PSPC1, PLOD2, RGMB, XYLB, ANKRD44, CCR9, ZWINT, NCOA3, FASLG, CD19, GTF2A1, PPM1K, GMNN, CTSA, CSF2RB, FGD3, RESF1, PPARGC1B, TNS2, PHC3, FDFT1, SLFN12, MTRFR, FXYD2, EIF5A, BANF2, MRTFB, GCHFR, LSM3, CLDN8, TLX1, KCP, NUSAP1, CTSE, MICU3, CDCA7L, TNFSF10, IL2RG, TRIP10, PDLIM1, CEP44, SMARCA2, STXBP1, LYST, KCNJ8, SRC, CST7, MCOLN2, ITGA6, CCNB2, WASHC5

Column: cir-22-0040_supplementary_tables_s1-s7_suppst1-7.xlsx-Supplementary_Table_S3-Unnamed_44
Caption: Click here for additional data file
Genes (520): DECR2, IFNG, CRTAM, CEP95, EGLN3, TCF7, USP21, ALDH2, TRAFD1, SFT2D2, CDC16, SMAD7, TUBG2, SPP1, MTFR1L, SARAF, UBE2E3, SEMA4A, YES1, PHB2, NOCT, SEMA4C, HDHD3, ADH4, OPN4, SH3BGRL3, CD22, PGP, MGP, MYBL2, CD27, GOT2, GPC2, SERPINF1, SAMSN1, PRKAB2, NBN, RPL34, SOAT2, IL18R1, DIAPH2, MYL12B, SSPN, CNN2, PRXL2B, DYM, HMGA2, RALBP1, TBX6, ATP8B2, NDUFV2, CTDNEP1, KIF23, CCDC150, PLCL1, CEP55, IL10, DYNLT3, TRPS1, ZNF141, TOX, ARAP3, NAB1, PRPF6, MFSD11, SLC11A2, RAPGEF6, KLF2, DOCK7, TAGAP, RRM2, GSPT2, DNAAF10, SLC2A4, LRRN3, IL6ST, CDK4, PSMB8, ZNF662, DNAJB9, LAT2, MAP7, SHB, DHRS9, BACE1, POLR2A, GGA2, TRIB2, PI4K2B, HECTD4, TOR1B, MT1E, DCTN6, GSDME, NIT2, BTG3, PPP1R21, TGFBRAP1, CCL19, ITPR1, FAM78A, HDLBP, SHE, TRAF3IP2, HAUS3, TRIM33, ADAMTS6, HSPBP1, SLFN12, XRN2, SMIM7, TSC22D3, SPRYD7, TNFAIP1, AKIRIN1, MYO1G, SLC39A8, PIK3CB, DDX24, GM2A, SLC38A9, PPP2R5C, BTN3A2, PRMT3, EEF1G, NT5E, SH2D3C, PRRC2A, TIMP2, LY6G6C, SORD, TESPA1, MS4A7, HYOU1, TAF1C, PPIB, HECW1, ARRB1, TMEM87A, POLH, SMG6, PCSK7, AK3, SLC12A2, RNF4, BCL2A1, SLC43A2, SLC31A1, TSPO, NUAK2, HK1, GUSB, EMP3, YWHAB, CTPS1, TRPV2, IL36G, CSTF1, PBX3, CD38, KIN, PTPRN2, PPP1R16B, FAF2, SOSTDC1, MRPS22, SNX2, MATK, GALNT2, MTAP, REXO2, RXRA, MAPRE2, AP4S1, EBAG9, FLOT1, PTK2, PDSS1, TYMS, TMT1A, SOX4, SMC6, CKLF, SF3A3, FOSL2, SENP7, ATP8B4, ZDHHC23, IFNAR1, WHRN, FOSB, DNAJC22, NFAM1, NKAIN3, SMAP2, TACC3, TCEAL9, SPATS1, RPL18, GFM1, LTB4R, ELOF1, RNFT1, NTF4, RPL13A, FCGBP, SAAL1, PHC2, GLRX3, MAF, MITF, EMC2, SNAPC3, GDF10, MST1R, GHRHR, ANKZF1, NT5C3A, EVL, LBH, LATS2, FRG1, NGB, HMGXB3, PBLD, TRIM44, SYK, DACT2, TWF2, FOXD2, RPL10A, PREX1, H2BC3, CLN6, RHOJ, PSPH, SLC46A2, WASL, POLR1E, FGL2, HNRNPH1, CD28, UBE2L3, FAM3C, H3C1, TNS1, SMC5, ABCC9, TBC1D30, TECPR1, EPB41L4A, CEACAM8, ZNF485, TAS2R1, LACTB, HLA-DOA, IL5RA, MSN, CBX3, ZDHHC18, RTP4, MMGT1, KRTCAP2, SERPINB3, NAA20, NUB1, MYO1F, ELOVL7, AKAP12, KLRD1, ABCD1, FCGR3A, DNAJC11, GMFB, CSNK1G3, CENPW, GCOM1, RBM43, TSSK4, ANAPC13, DDX3X, PSMA1, BICDL1, CBX5, RIMBP2, MIOX, NOTCH1, SLC35D1, SLC28A3, MAPKAPK2, JKAMP, GCH1, BMERB1, PAM, KLRK1, SCAMP5, A1CF, CD248, PLSCR4, SMAD3, C1orf54, THYN1, RCE1, NSMCE1, GBP7, PAPSS2, TRIM35, LY75, CREB5, DHPS, IL1RN, E2F8, ENO1, SLC27A5, FASN, TRAPPC13, LGALS1, TSPAN13, STT3A, IL18RAP, BLMH, ANLN, VAMP5, MMP13, PLPP3, CTSH, TMA16, SIRPG, ANKRD2, ATP5IF1, ZPR1, OTULIN, RASGRF1, KIAA0753, HELZ, UBL3, PAOX, CASC3, CPT1A, EXTL1, MYB, SNRPE, PHTF2, ZNF250, LALBA, MPEG1, UCK2, HERC6, SLC43A3, IRF4, IAPP, GCLC, MLF1, CELA2A, ZNF622, CKAP2L, GHR, PIN4, CARM1, MAGED1, FHL2, TPST1, BCL3, LAG3, SLC1A5, RPL37, UBE2M, SYNPO, CST7, SETD6, RSAD2, SH3RF1, PRDM1, ABCF1, DPM2, PRIM2, UBALD2, CXCR4, CRYBG3, ADI1, INF2, DRAM1, SMURF2, CD244, FAM120AOS, MND1, KDM6A, MED6, CCSER1, TM7SF2, UTP14A, ABCG2, FASLG, NOC4L, ITGA1, TCTN3, SLC15A1, EFNB3, MX2, VPS37B, CCDC90B, HMBOX1, GCC1, ADGRL2, CD19, LYRM4, WDR73, TBC1D14, ERAP1, ACTN2, HPGD, LILRB2, YBX3, SERPINE1, CNTF, REEP5, SAYSD1, DPH5, C6orf120, VAMP7, ANO6, HGF, IRF8, PGLYRP2, SLC39A6, SUSD6, POLN, P4HA2, FXYD7, RHOT2, PFKFB3, NUP42, COLQ, HDAC11, ADA, CERK, ARID1A, FBXL4, ARHGAP29, GPKOW, CXXC5, FAIM, TM9SF2, DUSP10, NRN1, FYN, GNPDA2, ERCC1, P2RX4, YJU2B, SLAMF7, CDC34, ARL4A, PLP2, PINX1, POLG2, ADAT2, ADRA1D, COG7, ACOXL, ABI3, LRIF1, AGRN, SKI, ODF2, RAB33A, CDK5RAP3, BLOC1S6, IKBKE, ARID3A, MC5R, NUP107, PTEN, SCAND1, KCNQ1, EXOC3L4, TNFRSF4, LFNG, ZEB1, MEFV, RBMXL1, PLPP6, ENTPD5, ENDOU, ADRB2, CDK17, SH2D1A, TOP2A, NTAQ1, IGFLR1, SLC25A22, GPX4, NEDD4L, CENPF, ULK2, KATNAL1, TMEM163, PLA2G15, ZMYND8, SLC25A28, RAB20, DEGS1, NUDT17, HJURP, ID2, NIM1K, RFX2, MRPL11, STT3B, RPS16, STAT5B, CCDC180, FUT4, TGFB1, GPI, ATP5F1A, C2orf76, FCGR2B, DAXX, DSTYK
